Gene lists read by software from the paper's tables and supplementary files (Rummagene). Names were converted to human gene symbols, whatever the organism studied; row order is not kept.

Genes (2208): AAGAB AAK1 AAMDC ABCC1 ABCC5 ABCG1 ABHD12 ABHD17C ABHD18 ABHD2 ABHD6 ABL2 ABTB1 ABTB2 ACAD9 ACCS ACOT7 ACP5 ACSL3 ACSS2 ACTB ACTL10 ACTL6A ACTR1A ACVRL1 ACYP1 ADA ADAM10 ADAM12 ADAM17 ADAM28 ADAM9 ADAMDEC1 ADAMTSL4 ADARB1 ADCK1 ADCY3 ADCY4 ADD2 ADGRE1 ADGRE2 ADGRG1 ADISSP ADM ADORA2A ADPGK ADPRH ADSS2 AEN AFG2B AGPAT1 AGTPBP1 AHI1 AHSA1 AIG1 AIM2 AK1 AK2 AK8 AKAP10 AKAP3 AKR1B1 AKR1C1 AKR1C2 ALDH1A1 ALDH3A2 ALG10B ALK ALOX15B ALOX5AP AMD1 AMDHD1 AMT AMZ1 ANGEL1 ANGPTL4 ANGPTL6 ANK1 ANKDD1A ANKFY1 ANKRD1 ANKRD22 ANKRD28 ANKRD34B ANKRD36 ANP32B ANP32E ANPEP ANTXR2 ANXA1 ANXA11 ANXA2R ANXA4 ANXA6 AOAH AOC1 AOX1 AP3B1 AP3S1 AP3S2 AP4E1 AP4M1 APBB3 APCDD1 APEH APH1B APIP APOC1 APOE APOL2 APOL3 APOM APTX ARFGAP3 ARFGEF2 ARHGAP12 ARHGAP15 ARHGAP19 ARHGAP22 ARHGAP24 ARHGAP27 ARHGAP31 ARHGEF17 ARHGEF19 ARHGEF3 ARHGEF7 ARID1A ARID3B ARID5A ARL17A ARL17B ARMC10 ARNT ARPC1B ARPC2 ARPC3 ARPC5 ARPIN ARPP19 ARSA ARTN ASAH1 ASAP1 ASCC2 ASL ASNSD1 ATAD1 ATF1 ATF5 ATF6 ATG16L1 ATG7 ATOH8 ATP10A ATP13A1 ATP23 ATP5F1A ATP5IF1 ATP5MC1 ATP5MC3 ATP5MJ ATP5MK ATP6V1A ATP6V1E2 ATP6V1G1 ATP8B4 ATRN AVL9 AXIN1 B3GALNT2 B3GNT5 B4GALT1 BAALC BABAM1 BAG3 BAG5 BAIAP2L1 BATF BATF3 BAX BAZ2B BBS2 BCAP29 BCAS4 BCAT1 BCL2 BCL2L11 BCR BEAN1 BIRC3 BIRC7 BLOC1S2 BLOC1S3 BLTP3A BLVRA BLVRB BMP1 BMP2K BMP6 BMP8A BNC2 BORCS7 BPGM BPIFA1 BRI3 BRK1 BROX BSCL2 BST1 BST2 BTBD1 BTF3L4 BTG3 BTN2A1 BTN2A2 BTN3A1 BTN3A3 C11orf42 C11orf58 C12orf43 C15orf61 C17orf100 C17orf67 C18orf32 C1QTNF4 C1orf122 C1orf21 C21orf91 C22orf42 C2CD4A C2CD4B C2orf80 C5 C7orf25 C9orf72 CAB39L CALHM5 CALHM6 CALM3 CALML4 CAMK2A CAMK2D CAMKK2 CAMKMT CAMTA2 CAPG CAPZB CARD10 CARD16 CARD19 CASP1 CASP10 CASP3 CASP4 CASP7 CASP9 CAST CASTOR1 CAT CAVIN3 CBR1 CBR3 CBS CBY1 CC2D1B CCDC127 CCDC136 CCDC142 CCDC154 CCDC157 CCDC163 CCDC24 CCDC50 CCDC6 CCDC8 CCDC81 CCDC9 CCDC91 CCL13 CCNA1 CCNE2 CCR1 CCR2 CCR3 CCR5 CCSER2 CCT8 CD109 CD14 CD151 CD164 CD200R1 CD207 CD300C CD302 CD33 CD37 CD38 CD40 CD47 CD48 CD5 CD52 CD55 CD59 CD80 CD83 CD84 CD9 CD93 CDA CDC14A CDC20B CDC25A CDC25B CDC42BPA CDC50A CDCA7 CDCP1 CDH23 CDK10 CDK5RAP3 CDPF1 CDRT4 CELA1 CEMIP2 CENPA CENPB CENPP CENPU CEP170 CEP19 CEP350 CEP85 CERS2 CERS5 CERS6 CES1 CFAP410 CFDP1 CFLAR CGAS CH25H CHCHD3 CHI3L1 CHMP2B CHMP4B CHPT1 CHRNA7 CHST13 CHSY1 CIITA CISD1 CISD2 CITED4 CKB CLCA2 CLCN7 CLDN23 CLDND1 CLEC12A CLEC12B CLEC1A CLEC1B CLEC2B CLEC2D CLEC3B CLEC4D CLEC4E CLEC4F CLEC6A CLEC7A CLIC4 CLINT1 CLIP4 CLN3 CLN5 CLN6 CLN8 CLNS1A CLP1 CLYBL CMSS1 CMTM3 CMTM7 CNIH4 CNNM2 CNTRL COA1 COA6 COG4 COG6 COIL COLEC12 COLQ COMMD7 COMT COP1 COPS6 COPS7A COQ10B COQ5 CORO2A COX14 COX16 COX8A COXFA4L3 CPAMD8 CPD CPEB3 CPEB4 CPLANE2 CPNE1 CPOX CPPED1 CPQ CPSF2 CPT1A CPVL CPXM1 CR1 CRAT CRCP CRELD1 CRIPT CRISPLD2 CRYBB2 CSE1L CSF2RB CSGALNACT1 CSK CSNK1G1 CSRP1 CSTA CSTB CSTF3 CTBP1 CTBS CTDP1 CTDSP2 CTHRC1 CTIF CTNNB1 CTNNBL1 CTSB CTSC CTSD CTSG CTSK CTSO CTSS CUL1 CUZD1 CXXC5 CYB5A CYB5D2 CYB5R2 CYB5R4 CYBA CYLD CYP19A1 CYP1B1 CYP27B1 CYSTM1 CYTL1 D2HGDH DAAM1 DAB2 DAB2IP DAG1 DAP DARS1 DBI DBNL DCAF4 DCAF6 DCBLD1 DCBLD2 DCK DCP2 DCPH1 DCPS DCSTAMP DCTN5 DCUN1D3 DCUN1D5 DCXR DDI2 DDIAS DDR1 DDRGK1 DDX11 DDX17 DDX18 DDX28 DDX41 DDX55 DDX60L DEFB1 DEGS1 DEMA1 DENND6B DEPDC7 DET1 DEXI DGKE DHFR DHRS1 DHRS12 DHRS4 DHRS7 DHRS9 DHX34 DHX36 DHX38 DHX58 DIABLO DIP2B DIPK1A DIXDC1 DLK2 DLST DMAC2L DMAP1 DNAAF11 DNAH17 DNAI3 DNAJB12 DNAJB5 DNAJC15 DNAJC8 DNMT3B DNTTIP1 DOCK10 DOCK7 DOCK9 DOP1A DOP1B DPEP2 DPEP3 DPP8 DPYSL4 DR1 DRAM1 DRC10 DRC9 DSE DSTYK DTNBP1 DTX2 DTX3L DUS2 DUSP18 DUSP22 DUSP5 DUSP8 DXO DYM DYNC2I1 DYNC2LI1 DYNLT1 DYNLT2B DYRK1A E2F2 E2F4 EARS2 EBPL ECHDC1 ECHDC2 ECHDC3 ECPAS EDEM2 EEF1A1 EEF1AKMT3 EFCAB13 EHD1 EHD4 EIF2B1 EIF2B2 EIF5 EIF6 ELAVL4 ELL ELMO1 ELOA ELOVL6 ELP2 ENDOD1 ENG ENGASE ENO1 ENTPD1 ENTPD4 ENTPD6 EPB41L3 EPHB1 EPHB2 EPS15L1 EPS8L2 ERAP1 ERAP2 ERCC8 ERGIC3 ERI1 ERLN ESYT2 ETV3L ETV7 EVI2A EVI2B EVI5 EXOC2 EXOC3L4 EXOC6 EXOSC1 EXOSC6 EXOSC7 EXT2 EYA3 EZR F2RL1 F2RL2 FABP3 FAIM FAM110A FAM110B FAM114A1 FAM120B FAM167A FAM174B FAM177A1 FAM184B FAM20A FAM20C FAM216A FAM241A FAM53B FAM89A FAN1 FANCD2 FBLN1 FBXL5 FBXO28 FBXO31 FBXO33 FBXO6 FBXW5 FBXW8 FCF1 FCGR1A FCGR2A FCGR2B FCGR3B FCGRT FCHO2 FCRLB FDFT1 FEM1B FEM1C FERRY3 FGD2 FHIP2A FHL3 FIG4 FIGLA FIRRM FJX1 FKTN FLOT1 FLVCR2 FMNL2 FNBP1 FNBP1L FNBP4 FNIP2 FOXD2 FOXF1 FOXN2 FOXRED1 FOXRED2 FOXS1 FRAT1 FRAT2 FSCN1 FUCA1 FXYD5 FYB1 FYN FZD6 GADD45A GALE GALNT4 GALNT6 GALT GASK1B GATAD2A GATC GATM GBA2 GBP1 GBP2 GBP3 GBP4 GCC2 GCH1 GCLC GCN1 GCNT4 GDE1 GDPD5 GEN1 GFM1 GFOD1 GFOD2 GFPT1 GGA1 GGA2 GGCX GGPS1 GHRL GIMAP1 GIMAP2 GIMAP4 GIMAP5 GIMAP6 GIMAP7 GIMAP8 GIN1 GINM1 GLB1 GLB1L GLE1 GLIPR1 GLIPR2 GLOD4 GLS GLUL GMDS GMIP GNA12 GNB1L GNG5 GNL3 GNLY GNPTAB GNS GOLGA8B GOLPH3L GOSR2 GP1BA GPATCH4 GPBAR1 GPBP1 GPCPD1 GPD2 GPN3 GPNMB GPR108 GPR141 GPR161 GPR27 GPR31 GPR42 GPRC5B GPX3 GPX4 GPX7 GRAMD1A GRAMD1B GRAMD2B GRAMD4 GREM1 GRIN3A GRINA GSAP GSDME GSN GSPT1 GSTZ1 GTF2H1 GTF3C6 GUCY1A1 GYPC GYS1 H3C6 H4C15 HABP4 HACD2 HACD3 HADHA HADHB HAPLN4 HAUS4 HAUS8 HCLS1 HDAC7 HDDC3 HDGFL3 HDHD2 HEATR3 HEATR6 HEBP1 HECA HERPUD1 HERPUD2 HES1 HES4 HIBADH HIBCH HINT3 HIPK2 HIPK3 HK2 HLA-A HLA-C HLA-DMA HLA-DOB HLA-DQA1 HLA-DQA2 HLA-DQB1 HLA-DQB2 HLA-DRA HLA-DRB1 HLA-DRB5 HLA-E HLA-G HM13 HMBOX1 HMGA1 HMGN1 HMGN4 HMGXB3 HNRNPC HNRNPF HOMER2 HORMAD1 HOXA9 HOXB2 HP HPCAL1 HPS3 HPS5 HRH1 HS3ST1 HSD17B12 HSD3B7 HSDL2 HSPA12B HSPA6 HSPB1 HSPB7 HSPBAP1 HTRA4 HVCN1 HYI IAH1 IARS1 ICAM4 IDH2 IDH3A IDO1 IDO2 IER3 IFI27L1 IFI27L2 IFI44L IFIT1 IFIT3 IFIT5 IFITM10 IFITM2 IFITM3 IFNAR2 IFT122 IFT57 IGFBP7 IGHMBP2 IKBKE IKZF1 IL10RA IL11RA IL15 IL15RA IL16 IL18BP IL18R1 IL18RAP IL1R1 IL1R2 IL1RAP IL1RN IL27 IL36A IL36B IL36G IL36RN IL4R IL6 IL7 IL7R ILRUN IMMT IMP4 IMPA2 INAFM1 INPP4A INPP5B INSIG1 INSYN1 INTS14 INTS4 INTS6 INVS IP6K2 IPCEF1 IPMK IPO7 IQCK IQGAP1 IRAK2 IRF1 IRF3 ISG15 ISG20 ISOC1 ITGA6 ITGAD ITGAM ITGAX ITIH4 ITPA ITPK1 ITPRIPL2 IVNS1ABP JAGN1 JAK2 JAM2 JAML JKAMP JMJD1C JMJD7-PLA2G4B JUP KANSL1 KCMF1 KCND3 KCNE1 KCNJ10 KCNJ15 KCNJ2 KCNMA1 KCTD10 KCTD20 KCTD7 KDM3B KHK KIAA0753 KIAA0930 KIAA1586 KIF13A KIF1B KL KLC1 KLF12 KLF4 KLF6 KLHL5 KLHL7 KLHL8 KLK10 KNOP1 KPNA1 KPNA5 KRAS KREMEN1 KRIT1 KTN1 KYAT3 KYNU L2HGDH L3HYPDH L3MBTL3 LACC1 LACTB LAD1 LAMA3 LAMB3 LAMP3 LANCL1 LAP3 LARS2 LCAT LCLAT1 LCP1 LDAF1 LDLRAD3 LGALS3 LGALS8 LILRA1 LILRA2 LIMA1 LIMK1 LIMK2 LIMS1 LIPN LIPT1 LITAF LMLN LMNB1 LNPEP LPAR1 LPAR2 LPCAT2 LPGAT1 LPIN1 LRCH4 LRFN5 LRP12 LRRC20 LRRC28 LRRC3 LRRC37A2 LRRC61 LRRC8B LRRC8C LRRC8D LRRFIP2 LSM6 LSP1 LST1 LTA LTN1 LURAP1 LXN LY6E LY86 LYNX1 LYPD2 LYRM1 LYRM4 LYSMD4 M6PR MACROH2A2 MAD1L1 MAD2L1BP MAEA MAFB MALT1 MAN1B1 MANBA MANEAL MAP1LC3A MAP2K2 MAP2K5 MAP3K13 MAP3K2 MAP3K20 MAP3K6 MAP3K7CL MAP4K4 MAP6D1 MAP7 MAPK3 MAPKAP1 MAPKAPK3 MAPKAPK5 MAPKBP1 MAPRE1 MAPRE2 MAPRE3 MARCO MARK3 MAST4 MAU2 MAVS MBD2 MBNL1 MBP MCCC1 MCM6 MCM7 MCM9 MCMBP MCOLN1 MCOLN2 MCOLN3 MCPH1 MCUR1 MDC1 MDM4 ME3 MED15 MED19 MED20 MED4 MED8 MEF2C MEGF10 MEGF9 MEPCE MERTK METTL1 METTL18 METTL21A METTL2B METTL9 MFHAS1 MFN1 MFSD1 MFSD6 MGLL MGME1 MGRN1 MGST3 MIA2 MICB MICU1 MIER1 MINDY1 MINK1 MITD1 MIX23 MKNK1 MKRN2 MLF1 MLF2 MLH3 MLPH MLXIP MMACHC MMP25 MMS19 MNAT1 MOB3C MOCOS MOV10 MPI MPO MPPE1 MPZL1 MPZL2 MRGBP MRM2 MRPL1 MRPL18 MRPL21 MRPL23 MRPL30 MRPL32 MRPL34 MRPL35 MRPL39 MRPL4 MRPL44 MRPS18C MRPS21 MRPS6 MRPS7 MRPS9 MRTFA MS4A4A MS4A4E MS4A6A MS4A6E MSH3 MSH6 MT1E MT1H MTAP MTF1 MTF2 MTFR1 MTHFD2 MTHFS MTMR10 MTMR11 MTMR6 MTO1 MTURN MTUS1 MUTYH MX1 MYBPC3 MYBPH MYC MYLK2 MYLK3 MYLK4 MYO7A MYOF N4BP2 N4BP2L2 NAA50 NAAA NABP1 NACA NAE1 NAMPT NANP NAPB NAPG NARS2 NASP NAT10 NAV1 NAXE NBL1 NCF2 NCF4 NCKIPSD NCOA1 NCSTN NDC1 NDUFA2 NDUFA7 NDUFA9 NDUFAF2 NDUFAF5 NDUFAF6 NDUFS4 NDUFS5 NEDD1 NEFH NEK1 NEK10 NEK3 NEK6 NELFCD NELFE NEMP1 NFATC1 NFE2L3 NIBAN1 NIF3L1 NINJ1 NINJ2 NIP7 NIPA1 NIPAL3 NIPAL4 NIT2 NKG7 NLRC5 NMB NME1-NME2 NME8 NMI NMRK1 NNT NOA1 NOD2 NOL8 NOPCHAP1 NOSIP NPC1 NPIPB8 NPL NQO2 NR1D2 NR1H3 NRBF2 NRBP1 NRG1 NRIP3 NRP2 NSF NSL1 NSMAF NSMCE1 NSUN2 NT5C3B NT5DC2 NT5E NUAK2 NUCB2 NUCKS1 NUDT14 NUDT2 NUP160 NUP42 NUP43 NUP50 NUP88 NUP98 NVL NXPE3 OAS2 OAS3 OASL OAZ2 OCEL1 ODF2L OGDH OGFRL1 OLIG1 OLIG2 OMG OPLAH OPTN OR9A4 ORC6 ORMDL1 OSBP2 OSBPL11 OSBPL9 OSER1 OSGIN2 OSTF1 OTOF OXR1 P2RX4 P3H2 P4HA2 P4HTM PABPC4 PACC1 PACRGL PACSIN2 PADI4 PAK2 PAK5 PALLD PAM PANK2 PANX1 PAPSS1 PAPSS2 PAQR4 PAQR5 PARD6A PARK7 PARP10 PARP14 PARP4 PARP8 PAX8 PAXBP1 PBX2 PBX3 PCGF5 PCM1 PCMT1 PCSK7 PCYT1A PDCD5 PDCD6 PDCD6IP PDE8A PDGFRB PDGFRL PDHB PDHX PDIK1L PDLIM4 PDP1 PDP2 PDRG1 PDSS1 PDXDC1 PECAM1 PEX11G PEX5 PF4V1 PFKFB2 PFKFB3 PGA3 PGA5 PGD PGM2L1 PHACTR4 PHC1 PHC3 PHETA2 PHF11 PHF19 PHLDA3 PHPT1 PHTF2 PHYH PIAS2 PICALM PID1 PIGF PIGH PIGN PIGP PIGR PIGX PIK3C2A PIK3C2B PILRB PIM1 PIP4K2A PIP4P1 PISD PITPNM3 PJA2 PKD1L3 PKD2 PKD2L1 PKIB PKNOX1 PLA2G15 PLAAT3 PLAGL1 PLCL1 PLCL2 PLD1 PLEC PLEK2 PLEKHF2 PLEKHG3 PLEKHH1 PLEKHM1 PLEKHM2 PLPPR2 PLSCR1 PLXND1 PMAIP1 PMFBP1 PML PMP22 PNKD PNKP PNN PNPLA3 PNPLA8 PNPO POC1B POC1B-GALNT4 POC5 POGLUT1 POLE4 POLR2J POLR2J3 POMC POMZP3 POP5 POR PPA1 PPARG PPCDC PPFIA1 PPIF PPIL3 PPP1CB PPP1R2 PPP1R21 PPP1R9B PPP2R1B PPP2R3C PPP2R5A PPP3CA PPP3CC PPP4R1 PPT1 PPTC7 PRAG1 PRDM8 PREB PRELID3B PRF1 PRIM1 PRIM2 PRKAA1 PRKAG2 PRKAR1A PRKCA PRKCD PRKRIP1 PRMT2IP PRMT5 PROC PROCR PROK2 PRORP PRP4K PRPF38A PRR14L PRR5 PRSS36 PRUNE2 PRXL2A PSAP PSD3 PSD4 PSEN1 PSEN2 PSMB8 PSMB9 PSMD1 PSMD3 PSMD4 PSMD5 PSMG2 PTAR1 PTBP3 PTEN PTGER2 PTGFRN PTGR1 PTGS2 PTK2 PTK2B PTOV1 PTPA PTPMT1 PTPN1 PTPN12 PTPN18 PTPRM PTRH1 PUS10 PUSL1 PVR PXK PYGB QRSL1 RAB10 RAB14 RAB21 RAB23 RAB29 RAB2A RAB38 RAB4B RAB7B RABEP1 RABGAP1L RABGEF1 RABGGTA RAC2 RAD50 RAD51C RAD9B RAF1 RALB RALBP1 RALGPS1 RAMAC RAP1GDS1 RAPGEF1 RAPGEF2 RARRES1 RASAL1 RASD1 RASSF4 RBM23 RBM38 RBM39 RBM43 RBMS1 RBMS2 RBPMS2 RCAN3 RCCD1 RCN1 RCN3 RCSD1 REEP5 RELCH RELT REPIN1 REST RFLNB RFTN1 RGP1 RGPD3 RGPD8 RGS12 RGS16 RGS2 RHBDD2 RHOB RHOC RILPL1 RILPL2 RIMS2 RIPK2 RIPK3 RITA1 RMI1 RMI2 RMND1 RNASE1 RNASET2 RNF10 RNF114 RNF138 RNF144B RNF149 RNF167 RNF169 RNF185 RNF19A RNF217 RNF24 ROGDI RP9 RPAP1 RPAP2 RPAP3 RPF1 RPGRIP1 RPH3A RPL13 RPL14 RPL17 RPP14 RPP25L RPRD2 RPS16 RPS20 RPS26 RPS6KA1 RPS6KA2 RPS6KA5 RPUSD4 RRAGD RRM1 RRN3 RRP12 RRP1B RSAD2 RSPH3 RSPH4A RSRC1 RTF2 RTL10 RTN4IP1 RUBCNL RUFY1 RUFY4 RUNX2 RWDD1 RWDD2A S100A12 S100A13 S100A3 S1PR3 SAMD4A SAMD9L SAMM50 SAP30BP SAPCD2 SAR1A SASH1 SCAMP1 SCAMP5 SCAND1 SCAPER SCARB1 SCARB2 SCCPDH SCG3 SCG5 SCIMP SCN1B SCN9A SCRN1 SCYGR4 SDC3 SDCCAG8 SDHC SEC11A SEC13 SEC23IP SEC31B SELENON SELL SEMA4B SEMA4C SENP7 SEPHS2 SERINC2 SERPINB1 SERPINB10 SERPINB6 SERPINB9 SERPINH1 SERTAD3 SETD9 SETDB2 SF1 SF3A1 SFMBT1 SFMBT2 SGF29 SGK3 SGMS1 SGSH SH3BGRL3 SH3GLB2 SH3PXD2A SH3PXD2B SHB SHCBP1 SHMT1 SHOX2 SIDT2 SIGLEC10 SIGLEC12 SIGLEC14 SIGLEC7 SIK3 SIN3B SIRAL1 SIRT1 SKIC2 SKP1 SLA SLAMF1 SLAMF7 SLC11A1 SLC12A3 SLC12A4 SLC13A3 SLC15A4 SLC17A5 SLC1A4 SLC22A15 SLC22A4 SLC22A5 SLC24A1 SLC24A4 SLC25A11 SLC25A13 SLC25A16 SLC25A19 SLC25A28 SLC25A34 SLC25A37 SLC25A39 SLC26A9 SLC27A3 SLC28A3 SLC2A5 SLC30A1 SLC31A2 SLC35A1 SLC35A4 SLC35A5 SLC35D2 SLC35D4 SLC35E4 SLC35F5 SLC35F6 SLC36A1 SLC39A11 SLC39A8 SLC41A1 SLC44A2 SLC45A4 SLC47A1 SLC49A4 SLC4A7 SLC4A8 SLC51A SLC5A3 SLC60A2 SLC66A1 SLC66A3 SLC68A1 SLC7A11 SLC7A6 SLC8A1 SLC8B1 SLC9A8 SLCO3A1 SLCO4C1 SLF1 SLX1A SLX1B SMAD5 SMAD6 SMAD7 SMAGP SMAP2 SMARCE1 SMCHD1 SMCR8 SMG8 SMIM3 SMIM8 SMPD2 SMPD3 SMTNL1 SMU1 SMYD2 SND1 SNRNP27 SNRNP35 SNRNP40 SNUPN SNX1 SNX11 SNX2 SNX20 SNX29 SNX5 SOAT1 SOCS1 SOCS4 SOCS5 SOCS6 SOD2 SORBS3 SORD SOS1 SOWAHC SP140L SPACA6 SPAG1 SPAG7 SPAG9 SPDL1 SPECC1 SPECC1L SPEN SPG7 SPI1 SPIRE1 SPMIP8 SPNS1 SPPL3 SPRYD3 SPRYD4 SPTBN5 SPTLC2 SQOR SRA1 SRD5A1 SREBF1 SRGAP2 SRP54 SRR SRSF3 SSBP4 SSC4D SSPN SSTR2 ST3GAL1 ST3GAL3 ST3GAL5 ST3GAL6 ST6GALNAC2 ST6GALNAC4 ST6GALNAC6 ST7L ST8SIA4 STAB1 STAG3 STAMBP STAMBPL1 STARD10 STARD3NL STARD5 STAT3 STAT4 STAU1 STEAP1B STEAP3 STIM1 STIMATE STING1 STK10 STK11 STK17B STK24 STMN3 STMP1 STOM STOML1 STX17 STX3 STX6 STXBP2 STYXL1 SULT1A1 SULT1A2 SUN2 SUPT3H SUPT4H1 SUSD1 SUSD6 SVIL SWAP70 SYK SYNDIG1L SYS1 SYTL3 TACR2 TAF1A TAF1B TAGLN TAMM41 TAP2 TARBP1 TAS2R43 TATDN3 TBC1D16 TBC1D2B TBC1D30 TBC1D8 TBCK TBKBP1 TCF4 TCN1 TCN2 TCP1 TCTN2 TCTN3 TDO2 TEC TECPR1 TEFM TELO2 TENT4A TENT4B TES TESC TFDP1 TFIP11 TFPI TGFB1I1 TGIF1 THADA THBD THBS2 THEM6 THG1L THNSL2 THOC5 THUMPD1 TIA1 TIFA TIMCC TIMM10 TIPRL TIRAP TJAP1 TJP2 TK2 TKT TLE3 TLR1 TLR6 TM2D2 TM9SF1 TM9SF4 TMBIM1 TMBIM4 TMCO1 TMED4 TMED5 TMED7-TICAM2 TMEM116 TMEM120A TMEM144 TMEM163 TMEM170A TMEM170B TMEM176A TMEM176B TMEM181 TMEM185B TMEM216 TMEM229B TMEM230 TMEM237 TMEM26 TMEM268 TMEM50A TMEM51 TMEM60 TMEM80 TMEM87B TMEM8B TMOD2 TMX1 TNFAIP2 TNFAIP6 TNFRSF14 TNFSF14 TNFSF8 TNNI2 TNRC6A TOGARAM2 TOM1L2 TOMM7 TOMM70 TOP3A TOR1B TOR3A TP53INP1 TP53RK TPM1 TPM2 TPM4 TPP1 TPRA1 TPRKB TPST1 TPST2 TRABD TRAF1 TRAF3IP2 TRAM2 TRANK1 TRAPPC3L TRAPPC6B TRDMT1 TRIM13 TRIM14 TRIM25 TRIM27 TRIM37 TRIM4 TRIM66 TRIM8 TRIM9 TRIP10 TRIP4 TRIQK TRIT1 TRMT10B TRMT61A TRMT61B TRMU TRPC4AP TRPC6 TRPM2 TRPM7 TSC22D1 TSEN15 TSEN2 TSEN34 TSFM TSGA10 TSKU TSNARE1 TSPAN15 TSPAN31 TSPAN33 TSPYL1 TSSK6 TST TTC23 TTC3 TTC32 TTC38 TTC39C TTC7B TTC9 TUBB6 TUFM TULP4 TUT4 TXK TXN TXNDC11 TXNRD2 TYSND1 TYW2 TYW5 UAP1L1 UBA6 UBAC2 UBALD2 UBE2E3 UBE2H UBE2L3 UBE2S UBE2Z UBE3B UBFD1 UBQLN1 UBR7 UBTD2 UBXN11 UBXN2B UBXN6 UCP2 UFC1 UGDH ULK2 ULK3 UNC13C UNC45A UNC50 UPK3B UPP1 UQCC1 UQCC5 UQCR10 USE1 USF1 USP10 USP15 USP35 USP4 USP49 UTS2 UVRAG UVSSA VAMP3 VAMP4 VAMP5 VAMP8 VARS2 VASH1 VAV3 VCAM1 VCAN VCL VCP VEGFC VGLL4 VHL VIM VKORC1L1 VMA22 VMO1 VNN2 VPS13C VPS13D VPS26C VPS29 VPS35 VPS37C VPS39 VPS53 VSIG10L VWA5A WASF2 WASHC1 WASHC2A WASHC2C WASL WDFY1 WDFY2 WDFY4 WDHD1 WDR4 WDR48 WDR55 WDR6 WDR7 WDR73 WHAMM WHRN WIPI1 WLS WNT5A WT1 XAF1 XBP1 XKR5 XKR8 XPNPEP1 XRRA1 XYLT1 XYLT2 YEATS2 YIPF1 YPEL4 YRDC YWHAG ZBTB21 ZC2HC1A ZC3H12C ZC3H18 ZCCHC17 ZCCHC24 ZDHHC18 ZDHHC5 ZFAND6 ZFHX2 ZFP36L2 ZFP57 ZFP90 ZGPAT ZMIZ1 ZMYND12 ZNF101 ZNF106 ZNF143 ZNF221 ZNF235 ZNF280D ZNF396 ZNF397 ZNF398 ZNF441 ZNF496 ZNF516 ZNF589 ZNF593 ZNF786 ZNF800 ZNF823 ZNF839 ZNFX1 ZNG1B ZNRF2 ZP3 ZSCAN25 ZSCAN9 ZZEF1
Column: 13059_2022_2702_MOESM2_ESM.xlsx-Table_S1-gene_name

Genes (442): ABAT ABCA1 ABCB5 ABCC3 ABT1 ACOD1 ACOX1 ADAM28 ADPRH ADRB2 AGFG1 AGTR1 AK1 AKAP1 AKTIP ALCAM ALOX5AP AMZ2 ANG ANKDD1A ANXA11 ANXA2R AOAH ARF6 ARHGAP12 ARHGAP25 ARHGAP35 ARID1A ARID5B ARL11 ARL2 ARL2BP ARL4C ARL4D ARMC2 ARMC9 ASH1L AUH BATF BAX BCL2A1 BCL3 BCL6 BCOR BIRC2 BMI1 BORCS8 BRD4 BTBD19 BTG1 BTN3A2 C2orf42 C3orf62 CARD16 CASP4 CBLB CCDC57 CCL2 CCL3 CCL4L2 CCL7 CCL8 CCR1 CD14 CD163 CD28 CD300C CD33 CD44 CD70 CD83 CD93 CDC42EP3 CDCA4 CDCP1 CDKN2B CEMIP2 CENPU CEP63 CFAP46 CFL2 CHD7 CHST15 CLN8 CNPPD1 COMMD3-BMI1 CPSF6 CST3 CSTA CTHRC1 CTSB CTSL CWC27 CXCL2 CXCL3 CXCL8 CXXC5 CYFIP2 CYTH1 DDIT4 DEPDC1B DNAH1 DNAJB12 DNAJB6 DNAJC12 DOCK3 DUSP23 DUSP4 DUSP5 DVL1 EDEM1 EEA1 EFCAB13 EFR3A EIF2S3B EML4 ENDOG ERFE ERMARD ETS2 ETV3L F11R FABP5 FAM120B FAM186B FAM20C FAM78A FGD2 FNIP2 FOS FOSL2 FSCN1 FTH1 FXN FYCO1 GAREM2 GARIN4 GATA5 GBP1 GBP3 GFPT1 GK GLRX5 GNB4 GPR132 GPX3 GRAMD1A GSDME GSTM3 GTF2E2 HAAO HAPSTR1 HELZ HELZ2 HERC5 HERPUD2 HIVEP2 HLA-A HLA-B HLA-DQA2 HLA-DQB1 HLA-E HLA-G HMGN4 HNMT HS3ST3B1 HSPA1B IER2 IFI30 IFIH1 IFNAR2 IFNGR2 IL10RA IL19 IL1B IL1RN IL36RN IL7R INSIG1 IPPK IRF1 IRF2BP2 ITGAX ITGB8 JAK1 JARID2 JUND KANK1 KANSL1 KCMF1 KCNA3 KCNJ5 KDM4C KHDC4 KIFC3 KIR2DL4 KITLG KLF13 KLF6 KLF9 KLHL9 KYNU LAIR1 LAMTOR5 LGALS3 LILRB1 LILRB5 LITAF LMBR1 LMO4 LRRC32 LY9 LYN LYST LYZ MAD1L1 MAFB MANBAL MAP1LC3B2 MARCKS MARCO MAX MCPH1 MDM4 MEF2A MEGF8 MELK MFHAS1 MGAT4A MILR1 MITF MMP14 MMP19 MOB1A MPEG1 MPZL1 MRO MRPL10 MRPL14 MRPL15 MRPL18 MSRB2 MT2A MTCH2 MTCL2 MTIF2 MYO18A NAA20 NABP1 NAMPT NANOS3 NAP1L5 NARS2 NAV1 NBPF15 NBPF8 NDUFAF1 NENF NEURL3 NFE2L3 NFKBIA NKX3-1 NLRC5 NMI NOAZFP NPAS2 NPC2 NUFIP1 NUPR1 NXT2 OSGIN2 OSM PARP6 PATL1 PCNX1 PDCD1 PEAK3 PECAM1 PGS1 PICALM PID1 PIK3CB PIM1 PJA2 PLAC8 PLEKHF2 PLEKHO2 PLXNA1 PMAIP1 PMFBP1 PML PNRC1 PPARG PPP1R11 PPP1R15A PPP1R15B PRDM1 PRDM2 PRKAG2 PRKCSH PRR5 PSAP PSMA2 PSMG1 PTGER2 PTPN1 PUM1 PUM2 PVR PYURF QKI RAC1 RAP2B RASA4B RASGEF1B RASL11B RASSF4 RGS1 RHBDF2 RIN3 RNF144B RNF19B RPL19 RPL26 RPP21 RPS29 RREB1 RUNDC1 SAMHD1 SAR1A SCML2 SDHC SELPLG SEMA6B SFT2D1 SGCG SH3BP5 SIGLEC1 SIPA1L2 SIRPA SLAMF1 SLAMF8 SLC15A3 SLC22A15 SLC25A13 SLC25A19 SLC28A3 SLC2A3 SLC30A1 SLC36A1 SLC60A2 SLC7A11 SLC9A8 SLCO4A1 SMARCAL1 SMOX SNN SNX18 SNX6 SOX5 SP100 SP6 SPATA31E1 SPCS3 SPMIP3 SRGN SRSF5 SSR3 SSTR2 ST3GAL1 ST6GALNAC4 SYNE3 TAF1B TAGAP TANC2 TASL TASOR TBL1XR1 TCTA TFCP2L1 TFEC TFRC TGDS TGFBI TIMP4 TIPARP TLE3 TLR1 TLR2 TLR4 TMEM158 TMEM176B TMEM185B TMEM256 TMEM268 TMEM54 TMPRSS13 TNFAIP3 TNFAIP6 TNFRSF1A TNFRSF1B TNFSF10 TNFSF12 TNFSF14 TNFSF8 TNIK TNS3 TPBGL TPCN2 TPD52L2 TRAM1 TRIM15 TRIM26 TRIM41 TRIM6 TRMT5 TSPYL2 TUBB2A TXK TXNIP TYROBP UBA5 UBE2O UBXN2B USF3 USP4 VAMP2 VCP VPS37C YWHAZ ZC3H12D ZNF165 ZNF184 ZNF213 ZNF280B ZNF311 ZNF496 ZNF658 ZNF692 ZNF792 ZNG1B ZNRF2
Column: 13059_2022_2702_MOESM2_ESM.xlsx-Table_S2-expressed_nGene

Paper: PMC9229144 (part 2 of 3)
